Gene lists read by software from the paper's tables and supplementary files (Rummagene). Names were converted to human gene symbols, whatever the organism studied; row order is not kept.

Genes (1949): NDRG3 UNC50 SCAMP2 WDR1 SLC27A2 ZDHHC17 PRKAR1A CBARP NAE1 WDR48 C8orf33 EBP AARS1 FDFT1 GLUD1 HBE1 LSM12 PCCB TMEM43 LPCAT1 RPL12 CMTM6 KPNA3 RAB13 EXOC6 STX8 ENO2 ST13 EIF4G2 TUBA1C LPGAT1 ATG3 PDLIM1 CCNB1 ERCC6L SCRIB TPI1 KIFBP RPL22 TNFRSF10B GRPEL1 STIP1 P3H1 MAPRE2 SMC3 RDH11 COQ3 PRDX6 CSNK1G2 GGCX FRAS1 DSC2 TSR1 GNAI1 PIGN DICER1 RPLP1 RBBP4 HSDL1 CORO1B GPC4 NXN ESYT1 GYS1 CERS2 UBR5 ALG14 PSMB4 TMCO1 PSMA1 GPR161 HIGD1A MOGS DNAJC9 ACTB ATP5PD KRT1 SUCLA2 ARAP1 PTGFRN STARD3NL DAD1 AGL PRXL2A RPN2 SPAG9 SCAMP4 HSPA8 BET1L ALDH2 SQLE COX5B HEATR5B CAD EBAG9 APEX1 SNX2 PRDX1 PEX3 PFDN2 EXOSC4 CDS2 ETFA FAM162A PPP2R1B ATP6V1H HDLBP LARP4 MCCC1 CCT4 SORT1 PTPN1 MCCC2 YWHAB HNRNPH2 TOMM70 RANBP6 RPS28 NSDHL ARPC4 PPP2R5D RSL1D1 ARMCX3 TMEM171 KIAA0040 RAD50 RRBP1 PAG1 AAR2 PCBP2 VDAC1 IDH2 BBS12 ATP5F1C CSDE1 MRPS30 GPS1 POM121C M6PR COX7A2L ACO1 FBXL20 RPL23A EEF1G STX12 BUB3 PDCD6IP ARPC3 POLA1 SERPINH1 TLN1 DR1 H1-2 OTUB1 SLC6A6 OSBP TRAF2 TAMM41 PEBP1 MAT2B DNAJB1 GSTP1 CLCN7 LTA4H GEMIN5 AGTRAP PEPD TMEM161A ATP5PO VCP EGLN1 POLB PGRMC2 RAD23A RAP1A PACC1 ARMC6 NSUN5 CCNA2 SUCLG2 PGD MOB1B DRG2 GOLT1B STX10 B4GALT3 AIFM1 HGSNAT CDK2 CBLN4 HNRNPA2B1 FRS2 RHOQ FARSA PTDSS1 CD2BP2 TIMM29 SLC7A5 ADCY3 RAP1B EEF1E1 CAPNS1 MSN EPS15 IFNGR1 SLC25A12 DNAJC11 ABCB10 UTRN DPM1 ATP6V0A2 ZC3HAV1 RANGAP1 GAPDH RAB14 FAM241A RPS20 CNOT1 DDX3X PLOD3 STMN3 PSMD12 SLC17A5 TRMT112 BCCIP GNA13 BZW2 TVP23C ADAM10 RBM34 LYN LHFPL2 SFXN4 SENP3 TARS1 SLC25A10 RPL11 PATL1 ICOSLG PIK3R4 TNPO1 SLC15A4 BRD4 VAMP7 CDC42 LAMTOR1 TMEM106C ARF5 SCFD1 FZD3 SFT2D1 EMC4 GPI RANBP3 RAB8A DESI1 CCT8 GTF3C1 RAB2A NASP PIANP DHX36 BID PPP1CC APRT GPAM KHDRBS1 SND1 SLC26A11 GARS1 PNKD HSPA5 SART3 ETFB REV3L STT3B ATP5F1A RAB35 PITPNA LAPTM4B ALG9 DUT RAC3 BCL2L13 TMX2 POR CFL2 DYNLT1 RTN4 LUC7L2 COPA MARCKS TRIP11 CNP WDR36 PHPT1 RPS3 FAM177A1 CIB1 MAP6D1 ALPG TMEM214 RELL1 NFXL1 PKM COPZ1 UBAC2 POLR3A POLD3 PHB2 PDHA1 TMF1 UQCRC1 SMC1A SCD PIP4K2C RFC2 WDHD1 LBR NCAPH HNRNPAB COPS5 ZMPSTE24 MYADM ARF6 GALNT13 LOC102724023 CPT2 LRATD2 EPHA4 ERO1A LAMTOR2 HCFC1 RPN1 PTDSS2 MAP2K2 CDC73 SLC39A6 GRSF1 TKT TMEM106B AFG3L2 CYS1 PFN2 GNPAT TXNL1 EFTUD2 GALK1 ECI2 ANTXR1 CBR1 AKR1A1 SARS1 TMEM63B MMAB ABHD17B PMPCB AHSA1 RTN3 GSK3A UNC45A OGA MARS1 CCDC22 FKRP ECE1 EPB41L2 MBLAC2 YWHAQ IARS2 KIF11 AKAP12 GSK3B GPRC5C CKB XRCC5 ECSIT ESPL1 DMAC1 XPO5 GTF2I SLC41A2 PPP1R8 C11orf58 ARVCF DLAT PIP4P2 DYNC1LI1 ATP6V0A1 GADD45GIP1 ANKHD1 STAG2 HADHB DPY19L3 MCM2 AP3D1 TRMT1L PDIA3 TMPO FAF2 XRN2 ANKRD13A NDUFB8 TMEM33 AP2A1 ROCK1 CTDSPL CCAR2 KIF5B SNRPD2 FXR2 ERGIC2 DSG2 XRN1 SPRY1 TMX3 NEO1 PSMD14 ARCN1 STK24 YARS1 CHMP6 IPPK SF3B1 ECPAS IRS4 ABCD3 SNW1 ASNS CAND1 BOD1 DPP3 PI4K2A PUS1 ALDH4A1 PRPSAP2 MALT1 GSR B4GALT7 RTN1 EIF1B CXADR XRCC6 FAM8A1 SEPTIN6 LRP10 DNAJC5 TTYH3 RAC1 VCL LETM1 MAGED2 BCAP31 RUVBL2 NCDN DYM GALNT1 MAGT1 APOOL TXNDC12 RBM4 SNX27 CEMIP2 RPL18A CYC1 DHX15 HNRNPUL1 CNDP2 NT5DC2 ZDHHC18 EXOC5 LAPTM4A TPD52L2 MPST ZC3H4 SEMA3C SNRNP200 RPS16 TMEM63A CHIC2 SLC35A4 MICOS13 REEP6 CUL1 HADHA VPS16 UBA3 ACSF3 CLIC4 AKR7A2 BCLAF1 KIDINS220 LARP1 CPSF7 TOR1AIP1 RHOT2 GPT SEC22B NECTIN2 GLS TSPAN15 RDH14 SPPL3 COPG1 SMARCC1 NACA2 PTPN11 ESD MED29 TRAM1 RABAC1 PSMC5 FARSB MSMO1 MRPL15 SLC38A2 EIF3J CBX3 HNRNPK PLD1 TUBB2B CCAR1 UBA1 PLS1 RANBP2 APOC3 PSMB7 BANF1 MYL12B TSLIG3A ENO1 EFNB3 UBE2V1 ATP6V1C1 CCDC93 RPS7 QARS1 NRAS HSD17B10 CHCHD6 TMEM259 KYAT3 PSMC6 RPL10 U2SURP WDR6 NUP188 LRRC59 SRP9 TUBGCP2 SH3GLB1 CHP1 PGLS PSEN2 POLR1A ATP13A3 EPRS1 AKR1B1 NAT10 FKBP1A JUP DNAJC7 PLA2G4A ATP12A ATP5F1B EPHB4 ITM2B SEPTIN11 S1PR5 VANGL1 GRIN2B PSMD1 HSPA9 DPYSL2 BORCS6 SYT1 NDST1 ATP6V1A SSPN SLC35B2 MXRA7 SGCB FASN SEC61A1 PRMT5 RPS11 VPS35 PDS5A PPIL1 NCBP1 HAT1 ALDH3A2 PFN1 EPS15L1 ACADM PDCD6 MARK3 RBM26 TMEM115 SF3B3 ANXA2 VAMP4 GOLIM4 IKBKG GOSR1 GNAQ BABAM2 LCLAT1 GORASP2 RHOB ELAC2 VAMP1 ILF3 RPS15A NDUFAF4 ZDHHC5 SRRD RPL38 RPS21 CDK13 IDH3B ORAI1 ACP1 RPL24 PPP3CA IGF2BP1 SPTLC2 USP39 DAG1 MYH9 MATR3 DCBLD2 KIAA2013 CUL3 SRPRB SPNS1 RABGEF1 IL10RB ORC6 PI4KA MTCH1 CCDC187 ISOC2 ILKAP NOB1 TMEM38B DNM2 PGRMC1 EFNA5 ACTA1 NDUFB9 DDX39A IL6ST PGAM1 STXBP2 NUP85 MAVS ERG28 ACAA2 NEDD1 RYR3 MYBBP1A DDX54 RAP2B ILF2 KCTD12 ZDHHC4 EFR3B SEC23B SLC12A2 SUPV3L1 PSMA7 SYAP1 ERP29 PODXL PRMT3 RPL14 ZMYM4 UBE2K PODXL2 COG3 HNRNPF IGSF8 NCAPD2 CADM4 CADM1 SFT2D2 JAM3 ESYT2 LMAN2 PTCD3 GNA11 SDHA ITCH RFC1 MDH2 SPART AP2B1 POMGNT1 NDFIP2 PRPF6 PCCA KIAA1549 TXNRD1 PDLIM5 PVR MAPK13 YWHAZ FERMT2 YIPF2 PACSIN2 KRT10 ARF4 SSB NECTIN3 COPG2 LDHB NUP210 GLMN RAB3GAP1 PSMA3 DNPH1 POMK HM13 EIF4G1 HECTD1 ST3GAL2 HEBP1 JPT2 SLC25A1 ACAT2 MAPK1 NAT14 SRP72 HSPH1 KDM3B ABHD17A NLN ECD RAB2B ST3GAL4 CNIH4 STOML2 ACTN2 CALR NEB EIF2S3 UBA6 RPS23 SYT2 HNRNPU TM9SF4 FADS1 CPNE1 RPL36 PITRM1 RP2 YIPF5 TMPPE EIF3G EFCAB14 DLGAP4 RAP2A GAA ZFYVE16 HUWE1 MYG1 ALDH1B1 ITGAV MAN1A1 SLC29A2 SSR3 SRRM2 PREB VTN NUCLEOLIN CARM1 EXOSC10 GNAO1 ZC3H12C FEN1 HEXIM1 UCHL1 SPTAN1 SLC25A13 EIF3H SNRPF SNRPB CYB561D2 MRPS9 EEF1A1 ERGIC3 ATP5MF SLC39A14 LSS ARFGAP1 FGD1 USP48 SNRPE KIAA0319L SFT2D3 RAB11A TOMM7 DIDO1 EIF2S2 STOM STAT3 CDK5 AP1AR ANXA6 NDFIP1 PSMD2 ADRM1 ANLN SLC6A8 TMT1B PGAM5 NNT YKT6 STRAP SLC26A6 POLR1F TNFSF9 YWHAH MYH10 RBM25 MARCKSL1 PLSCR1 FKBP4 YARS2 SF3B2 CTNNB1 P4HB OSBPL8 DDX6 TRAP1 SEC23A MRPL21 RNF138 TYSND1 FTL SMIM1 ADD1 PGK1 CANT1 TGFBR1 CLGN ZBTB11 CD99L2 CSE1L BCL2L12 MYL6 MTARC1 ABCE1 IDI1 MYO6 SF3A3 TMEM205 RAB9B STAM RNF167 PABPC1 BACE1 HACL2 ATG2A AARS2 TAPT1 HSD17B12 CYFIP2 PCDH7 COPS2 SPTLC1 CCNB1IP1 NDC1 EZR U2AF2 SHMT2 SFXN1 PDE12 FLRT3 AP1S1 SRSF6 PPP6R1 DAAM1 KARS1 LOC102724560 NUP107 USP5 SLC25A22 GTPBP1 NSUN2 GCDH TUFM MRPL38 TIMM23 SEPHS1 MTX1 SCARF2 PARK7 URB2 TXNDC17 NPEPPS CYRIB RALB ATXN2L HIBADH MDH1 COPB2 FUBP1 XAB2 IGF2BP3 TOMM22 RHOG AIMP1 OCIAD1 IQGAP1 VANGL2 FLAD1 MRI1 RPL7 THOC2 DEGS1 COPB1 B4GALT1 ZFHX2 RMDN3 NUP93 CKAP5 PAFAH1B2 ABHD17C RAP2C RPL19 GLDC ERLIN2 BLVRA SAMM50 CYB5D2 DNAJC1 STBD1 RAB1B VTA1 USP24 B4GAT1 SACS SEC61B NCAPG FAM13B MRPL44 LAYN CHD6 BUB1 PRDX3 PTBP1 MMGT1 LSM5 CCT2 COG5 SLC9A7 TBC1D4 GK3 WARS1 RPP14 SPRYD7 SYMPK TBCB MTREX EPHX1 TUBB3 ATP2B4 PSMD8 TBC1D15 PAFAH1B3 ITM2C VAMP3 RPL15 MMS19 RPL27 BCAM TXLNA CAMLG NOP56 CLPTM1 ACAA1 TSFM FADS2 LARS1 TMEM192 FAM219A ATP2B2 RAB9A DNM1L GLIPR2 NTMT1 PSMA6 ACOT1 NCAM1 TRIM3 GPM6B THOP1 EMD TSPAN6 TRPS1 MRPS2 SMARCAD1 BPNT1 RPS14 TPT1 MCAM C5orf15 SLC35F2 GNL3 IQGAP3 PLS3 ALG1 GLRX3 QRICH1 RAB4A CMTM4 LRRC47 RPL27A ARF3 EIF2B4 F11R LRRC1 RPS4X STX4 CKAP4 MAN1B1 ZDHHC20 ROCK2 CSTB ALDH7A1 GCSH SLC25A4 EFR3A PDHB SPAG1 NAPA OLA1 ANGEL1 PSMB5 ADGRL3 RRP12 NUDC GGT7 PPID PEX19 CTDSP1 SHISA2 TRPM1 HSP90AA1 WASHC2C USP9X DSC3 SLC38A1 FER1L5 ATG4B USP19 SPR ADAM17 HSPA4 RBBP7 FAM120A SLC30A6 HLA-C NCR3LG1 KRT9 PRRG1 UBE2O DHX9 RBX1 GLB1 PGM1 NUP205 LNPK EMC8 RO60 PNP PRPF19 AGPS PRPF40A SMCHD1 CKM FUBP3 CACYBP LMF2 GNAI3 SAYSD1 RAB18 COPE MEDAG DGKE HSPA4L CFL1 PSMA5 TAF10 U2AF1 ALB RPL5 CUL4B PSMD3 SFPQ GAPVD1 LRRC57 XPO1 NUP155 TMEM168 RPL35A PSMB1 PWP2 EIF6 SACM1L API5 DDX19B ATP5PB SKP1 MSH6 COPS4 UQCC4 CCT6A CAP1 TIMM17A HNRNPM H2AC20 CTXN1 RAN CAPZB CA2 FXYD6 RRP8 NARS1 AP1S2 MCM5 NHERF1 UBE2V2 VPS26A MNAT1 AP3B1 SLC35E2B SLC7A2 SEC16A GNAS OAT HINT2 GOLGA7 SCARB1 VDAC2 DLG1 ZC3H15 CYB5R3 TMEM100 TFIP11 IFITM2 CLN3 PLA2G1B ATL2 NME2 BSG PTPN23 CLUH LAGE3 GLTP TFRC NRDE2 PYCR2 DHX30 C1QBP DCPH1 LARP4B BLMH PSMD11 CD2AP EPHB2 RPS5 GP1BB SPRED2 PAPOLA VCPIP1 MTDH RPS8 BMPR1A ANXA11 TARDBP COMMD9 AIMP2 RPS19 PRAF2 CFAP20 FKBP8 PCMT1 ATP6V0C CDK5RAP3 EHBP1 PI4K2B PRKDC KPNB1 VDAC3 DRG1 NAA40 CCT7 UMPS NUP153 EIF3F OCLN COPS3 AAAS MGST3 HDHD2 RPL13A TIAL1 USP33 SERINC1 RAD23B PLEKHH3 FLOT2 RPS29 LRPPRC NPM1 HNRNPH3 TPP2 PYCR1 CCT3 MCM6 TBC1D10B SLC25A6 CPD ECI1 RPL3 SNAPIN SERBP1 TMED9 PRDX4 SUMO4 RPS27L HEATR1 ARHGEF2 NUP62 NDUFB4 NOP58 MTAP FDPS GPRC5B DYNC1H1 IMMT CNNM3 RAB39A CTNND1 HACD3 AMFR GTF3C3 EIF3D PARL ANO6 COX5A CAPZA1 RHEB DLST TCP1 PDHX KHSRP CSRP2 PSMC2 SRSF11 SEPTIN9 PGAP6 PRDX2 SLC9A6 HNRNPA1 SYPL1 LSR TAGLN2 DFFA CLASP2 CLDND1 CHN2 PPIB SARM1 SLC25A5 ATP11B SLC44A1 ATP9B VAMP2 QKI ALDOA TMX4 GSTO1 LARS2 AK2 VAPA TMEM50A UBA2 VAPB MTHFD1L ATP2C1 RRM1 ROBO1 GLRX5 RDX AASDHPPT ANXA7 TMEM134 EIF1 CDK4 GPD2 CYB5B IMPDH2 CRB2 GDI2 PRORP VPS18 HEATR3 C10orf120 NPM3 ROR2 ARL8B LAP3 TPR CCT5 BET1 STX6 ARL6IP6 CNST PCBP1 DYNC1I2 SRC BSDC1 FAM234A SLC19A2 PRKACB FZD5 ALDH1L2 IARS1 TMEM181 RAB1A CLPP AMIGO2 SLC1A4 DAP3 MFSD8 NOSIP ECHS1 PSMC1 MAP4 STEAP3 RHBDD2 YIPF1 EIF5B DERL1 PLAA HLA-A HDHD5 NDRG1 SPRY2 PPM1B GLCE CCDC51 DCAF7 UPF1 TOMM40 USP7 FAM171A2 TMEM87A ADCY9 PSME3 CLN6 THNSL1 HNRNPA3 NUDT21 CHCHD3 CPNE3 UGCG GSS SRP68 MAPK1IP1L ACTBL2 MZT2B TMEM98 DHX29 MAPRE1 DMRT1 NDUFS2 AIP CERS1 ZDHHC9 TIMMDC1 SLC4A7 SLC7A1 LYSMD4 DDX21 ARL13B ABCF2 HMGCS1 C19orf25 GMPS PKN2 NDUFS7 MFAP3 HBS1L ALDH9A1 RGS19 MANEAL SLC25A11 OSBPL11 WDR75 ANXA5 MYO1C NRSN2 RRP1B UCHL3 IDE CD9 YWHAG ALKBH5 RAB10 AHCY GPRIN1 ITGA6 SVIP ISOC1 PTK7 CHD4 ATG7 FLNC SMC4 SRP14 ACADSB GSTK1 ERMN NT5DC1 SLC1A3 ETFDH ACSL3 ACBD3 SNN PRMT1 IGF2R TP53I11 EXOC4 TOMM20 RPL8 PSMB2 EIF3C ARL15 PFKL CS KRTCAP2 DNAJC2 SYNCRIP DDX17 SCAMP1 SUPT6H IPO8 DDX46 PSMD13 ARL6IP5 GOT2 DNAJA1 GBA1 TCTN3 NAXE KDM1A MAT2A ACO2 RPS26 GFPT1 UGP2 TMBIM6 DBT CLTC LRP11 USO1 NME3 RETREG3 PSEN1 PAICS PARP1 MAP4K4 NDUFV2 NCSTN TMED10 TMEM209 POLR1G NANS RPLP0 SLC25A3 STT3A MAGED1 CAPRIN1 TMEM51 ATIC RBM39 TMEM179B NRP1 ETF1 RANBP1 SNAP29 NUP50 HMOX1 NPDC1 RCE1 PPIF PPP2CB FYN SLC27A4 SRRM1 HAP1 RRP1 SLC5A3 BASP1 PPP5C RNPEP LCMT2 HSP90B1 CDC42SE2 ZC3HC1 SLC60A2 CLDN12 PRKAA1 TMC6 PGM3 RFT1 PLXNB2 ATG9A GCN1 HSD17B4 TOM1 SAE1 SLC19A1 CPS1 TSPAN3 SRSF3 DCTPP1 HNRNPDL RPL9 DDB1 STK16 SRPK1 SLC35E1 AASS ZFR SRRT HSPD1 RARS1 MTA2 ACAT1 GET3 MCOLN1 ATAD3A GJB2 ATP5MK NUP214 DUSP9 NCLN MCM4 ELOC VKORC1L1 CDK1 TMEM219 RPL10A TOMM34 CTPS1 DDX5 ELOVL1 MREG IPO5 SAXO5 OGDH HP1BP3 CD276 TUBB4B ATP2B1 APOA1 PRPSAP1 CDC37 PFAS HADH XPOT ATP1B3 MOV10 ATP11C ANP32E NAA10 PFKM POLD2 WDR82 AFDN SLC2A1 TXN PHGDH RALA RPL13 ELAVL1 LYAR CDKAL1 TTYH2 VBP1 RBBP5 TSPAN7 MTHFD1 YBX1 EPHA7 HSPA6 SFXN3 ZDHHC8 PYGB CSK ANKRD28 ADSL ENDOD1 HARS1 SEC24B SIN3A BMPR2 SLC75A1 CD63 SLC30A1 SEPTIN7 LEMD3 KLRG2 STK25 TUBA1B MSH2 ANTXR2 EMC1 RPS12 DESI2 METAP2 HK1 SMIM13 SPTBN1 MMP24OS CMTM7 BROX TRIR FNDC3A ATP2A2 PLXNA3 SYT17 PSAT1 DHRS7 NAA15 PAK2 FAM171B CCNYL1 NONO TMEM222 FH MOB4 TBL2 AP1M1 SAAL1 RPS2 UBE4A G3BP1 EDC4 TMEM184C UQCRC2 DBN1 ULBP2 HSDL2 ANAPC7 CD81 SLC1A5 PCNA EIF4A1 NAP1L1 SEC61G DDX42 DCTN1 ATP1A1 DAGLB EEF2 NCEH1 GALNT2 SLC35F6 GIGYF2 PPP2R1A RPL6 ABCA7 SPG21 GSPT1 RER1 RPSA GRK6 TXNDC5 DHX40 STIM1 C1orf146 MYO1A FAM114A2 SF3B6 ZDHHC6 PRRC2C PTRH2 EIF3B TBCD MCM3 CLCC1 NIT2 ERICH5 C12orf57 G6PD SMC2 HDDC2 RPL28 OR4X1 ZNF384 HCCS C9orf40 IPO7 ACE RPS3A ADIPOR1 EIF3M LGMN FSCN1 ABCC4 TMX1 RCC1 ATAD3B H1-4 GFM1 GPX8 CDC50A CSNK1G3 IPO9 RAB7A SKIC3 SSRP1 DARS2 PALM SLC61A1 CNN3 PDK3 CXCL16 JAK1 GOT1 UBA52 SCARB2 SCAP MRPL37 FLVCR1 TALDO1 CDCA3 ALDH5A1 PC PALS2 SPCS2 MAP2K4 DOCK7 EIF3L EIF3A OSTC DNAAF5 PPME1 APMAP NEU3 HINT1 KPNA1 UNC5B C3orf80 GANAB RPL37A TRIM28 RPL21 FANCI CCNY MTPN ACTR1A FUS DIS3 EIF2A HPRT1 CHMP5 PSPC1 TRAPPC3 SLC5A6 ZDHHC3 GTF3C5 ARHGDIA SLC36A1 ERBIN PLIN3 ACLY CSTF2T ADSS2 ME2 OGT RETSAT PA2G4 SLC3A2 ZNF248 CYCS PYGL GRHPR RACK1 RPL18 GCLM XPNPEP1 FLNB APEH MYO1E ABHD12 TECR RAB3GAP2 PSMD6 SNAP23 SSR4 PSMC3 PRKAR2A ZNRD2 ADCY6 PPM1G HS6ST2 POLD1 POLE3 CLCN6 IRAG1 ARHGEF38 BAX NMT1 HLA-B COXFA4 CTNNA1 TIMM17B SEC13 GCAT EIF4H RRAS2 HIGD2A ATXN10 ZFP91 BRI3BP AUP1 PELP1 QSOX2 COASY MCM7 PROCR CSTF3 FAR1 ASPM BABAM1 PDIA6 CUL4A TMT1A ZDHHC14 ZW10 COPS7B UBE2M KRT2 MCAT ATP6V1B2 TIMM44 TNPO3 HSP90AB1 NEDD4L RAB5B SORD RAB5IF RPL17 TAF4 LNPEP FTSJ3 TCOF1 PRPF38A PLPP6 TTLL12 TMEM59 CLNS1A TARBP1 RIMOC1 FLNA DLD RAPH1 TMEM109 NOP2 TMEM165 SLC30A5 BTBD18 RRAS PPAT PIP4P1 RPL4 SLC20A1 CNOT12 KPNA2 ACTG1 ACSL4 HMGB1 EMB EIF3E DARS1 CYP51A1 STOML1 ORC5 NPC1 KIF21A TMED1 FAM219B GRWD1 PNPT1 RPS10 MTOR ATL3 ACTN1 ALDH18A1 CHID1 DCUN1D4 HNRNPD SAR1A IDH3A ACP2 PHB1 STX7 TIGAR FBXW2 POLR2B EPN1 ATP1B2 NPLOC4 HDGFL2 GNAI2 PSMA2 ARL8A LMBRD1 SRP54 PUM1 SERPINB6 PPIA CERK UCHL5 PLEKHA5 KCTD18 TOR1AIP2 MLEC CAPN1 INPP5A ACTR2 MEMO1 SELENOI VAT1 SRM CORO1C RPS6 PITPNB DERL2 TKTL1 GLG1
Column: elife-106975-supp3.xlsx-Proteins-Ensembl_Gene_ID

Genes (2053): CLCC1 PTDSS2 SRRM2 PUS1 GP1BB C10orf120 SART3 LPCAT1 PHB2 NUP153 DIS3 PPIF NDUFS7 RAB18 GOLGA7 VDAC3 BASP1 CHMP6 MYG1 PALS2 RPSA ACLY USP48 QKI METAP2 FRAS1 ECI2 PMPCB GLB1 NOP2 RAB4A TMEM168 NPEPPS HPRT1 SLC12A2 SLC27A2 CCDC22 ATXN2L CSNK1G2 UNC5B DR1 BUB3 BLVRA ESPL1 CA2 FASN TMED1 NOSIP STIM1 USP5 TARS1 PSMA1 DERL1 KDM3B RHEB AASDHPPT WDHD1 XPNPEP1 NMT1 ARHGEF38 CCT2 SLC1A4 BCLAF1 ITM2C BORCS6 MARCKS GNAS CCAR2 TSLIG3A PIK3R4 ATP6V0A2 SENP3 ZFHX2 VCP NEO1 NDUFS1 MARS1 PITPNA EEF1E1 CYFIP2 SNW1 RPS19 XRN1 GLCE DSC3 SLC35F6 SF3B1 PRPF40A TKT COPB1 FKBP4 PCCA NCAPG BRD4 PDLIM5 TBCB SH3GLB1 MRPL37 MMGT1 AGPS FLNC PPP2R1A ALDH18A1 ARMCX3 SLC35E2B GCN1 IRAG1 BCL2L13 PSMA2 NDST1 FRS2 FNDC3A CDC37 GTF3C5 SVIP STX8 TPT1 IPO7 KHSRP EIF3M GSK3B ARAP1 GNAI3 VAMP3 PAFAH1B3 PSMD3 GTF2I ETFA PPM1G APRT GAPDH CORO1C SNRPD2 COPS2 ANO6 GRSF1 EIF1 UMPS HSP90B1 IPO8 IGF2R YIPF5 ATAD3B HMGB1 RPL3 CDK5RAP3 CLCN6 SLC7A1 ICOSLG ATP1A1 MRI1 SPTLC2 FBXL20 RANBP6 KIAA0319L GSPT1 ARF3 FERMT2 KCTD18 CD9 TPI1 RCE1 REV3L MMS19 XRCC5 MAP4K4 HAT1 PSMB7 TVP23C STEAP3 PFDN2 GRPEL1 MAT2A TMX3 ATP5F1B MCM7 MFSD8 LRATD2 CDS2 HSD17B10 MMAB ME2 ACTR1A ABCF2 TMX1 HSDL2 TTYH2 EIF4G2 NOP9 DNAJC1 TMEM181 CTNND1 ZW10 PRRG1 QRICH1 NDUFB8 GADD45GIP1 CXCL16 TUBB4B GNPAT CTNNA1 EMB YBX1 ALPG ZNRD2 UQCC4 NUP155 NPM1 UBE2V1 PSME1 DDX21 RAP2C MOGS LRP10 ZC3HC1 PALM HGSNAT NDC1 CAPZA1 CAP1 PRRC2C COX5B GPAM LRRC57 ELAVL1 ANGEL1 EIF3F UBE2NL MNAT1 IGF2BP3 ERG28 BABAM1 MSH6 XRCC6 GLDC SMARCC1 TMCO1 PNP SLC25A22 DYNC1H1 NUP85 CCNB1 BOD1 PCCB GLS RPLP1 NCAPH SLC26A11 KIDINS220 EXOC5 NNT ATP11C LSM2 EFNA5 SEC23B DHX15 TAGLN2 KIAA1549 PSMB2 TXNDC17 RIMOC1 HIGD2A GART KRT1 CERK MARK3 BZW2 CLN3 PAICS VPS28 SERPINB6 TIMM22 HSPH1 FAF2 PSMD6 TMT1A CAPN1 GPD2 ANAPC7 ATP5PB QSOX2 TMEM171 CADM1 GON7 PNPT1 RPL18 GRHPR PFAS SCARB1 PRDX3 PSMC2 GLTP PRPF38A FGD1 TMPPE PCBP1 RELL1 ECPAS EXOC6 SCAMP4 RANBP1 AKR7A2 RBX1 GRIN2B ZNF248 UPF1 CTDSPL SLC6A6 VANGL1 RARS1 RBM26 CCNYL1 CD2BP2 MEMO1 GCSH PPP1CC ANKRD13A YKT6 RGS19 SEMA3C ANTXR2 TRIP11 TMEM106B UBE2O LCLAT1 MTHFD1 C19orf25 HARS1 TCOF1 ACTR2 ABHD17A AKR1A1 TRAP1 CHD6 IFNGR1 SNX27 CACYBP PGRMC1 DPM1 HINT1 PI4K2A RBBP4 SLC19A1 CHORDC1 ZC3H12C ITCH EIF2S3 SFXN1 DARS2 BTBD18 GALNT1 HAP1 SPRED2 STMN3 PDIA3 RPS7 PTDSS1 HEBP1 ACTN1 ARPC4 LCMT2 PDIA6 CYB5R3 ACAA1 ARL6IP5 RP2 TMEM38B CHP1 UNC45A PRPF8 LYAR LSR IGF2BP1 DAAM1 ROCK2 ALDH9A1 HNRNPH3 UCHL5 BRI3BP RPN2 PYGL TMEM134 TUBGCP2 TARDBP CLUH HRAS IMMT STK16 ZNF384 GTF3C3 ECD SMCHD1 HUWE1 MTHFD1L NECTIN3 CYP51A1 DUT PYCR1 ABCB10 QARS1 PSME2 CALR SNAPIN CDK4 AUP1 LUC7L2 TOMM40 YWHAH CUL4B AP2A1 LRPPRC HK1 MCOLN1 PDCD6IP LARP1 DAD1 ASNS SLC25A1 PI4K2B SEC22B RAP1B PIP4P2 AP1S2 KCTD12 HM13 TRMT1L FAM13B SRP14 SAR1A SPRY2 UBE2K ANTXR1 NAE1 PCK2 NDFIP1 GK3 RPL10 SSRP1 TFRC YIPF1 ALDH7A1 PSPC1 STX4 PLS1 SLC1A5 TMEM115 SNN RPS2 BACE1 WDR36 NUDC UCHL1 DYNLT1 MAPK1 ILF3 OCLN NAPA B4GALT7 KIAA0040 SPTLC1 DAG1 HSPA4 COPE CTTN LAYN RPL35A DEGS1 RAP2A ATIC GPC4 GGT7 SMIM1 TOMM20 ARVCF EIF5B BCL2L12 DYNC1LI1 MFAP3 C12orf57 MYH11 TIAL1 GOSR1 MAPK13 SLC39A14 TXNDC5 TIMMDC1 FUBP1 MTX1 SSR3 RMDN3 EEF1A1 SLC35E1 VAT1 SLC60A2 ORC6 HSPA8 RAN IPO5 RBM25 EXOSC4 TMEM214 RPL27 SLC75A1 TM9SF4 SAE1 STX6 TMBIM6 NDFIP2 RNF167 RFC2 AIFM1 CSE1L ELOC F11R TOMM34 SLC15A4 ROCK1 UGP2 GALNT13 NUP188 CPT2 TYSND1 DBT AIP LTA4H NUP214 RPL23A ECI1 PFKL SLC61A1 ISOC2 ATP6V1H NACA2 RPS23 MALT1 GPM6B DLD EPHB2 DHX30 PGM3 RALA CDK5 MTOR ARHGEF2 SEC61A1 ZDHHC9 ZFYVE16 PPID PSMD2 CBLN4 APEH RHOB DESI1 IRS4 SLC25A10 CDIP1 RUVBL1 ETF1 ATP5PD DDX39B VAPA JAK1 DESI2 RHOG PSEN2 HEATR3 APOA1 MYO6 HNRNPAB PRPSAP1 GNAI1 ALDOA ABCE1 SLC30A1 IPO4 EFNB3 HNRNPR PABPC1 MEDAG DRG1 PGM1 TMEM63A ARHGDIA SURF4 SCFD1 AFG3L2 DCTN1 MTARC1 GALNT2 TMEM222 PLOD3 KIFC1 TFIP11 RPL24 SCAMP1 NDUFS3 MAPRE1 DAGLB ARL8A PEBP1 SLC27A3 SMC2 TMEM51 PITRM1 RTN4 LYSMD4 LRP11 KRT9 ACTN4 NDUFB4 PLEKHH3 TSR1 CDC73 OSBP PAK2 CYB5B CARS1 EIF3J ETFB RETSAT IGSF8 FXYD6 SIN3A UCHL3 SFXN3 ADD1 SFT2D3 CNOT12 BCAM AKR1B1 PSMD14 EPRS1 PRDX1 NPM3 HNRNPA2B1 AGK ALDH1B1 MIF DHRS7 TRPS1 PSMC3 TMEM109 COPA MRPS2 CYS1 EPN1 RPL19 PPP2R1B MRPL38 CLTC TMEM161A PPAT CHMP5 WARS1 KYAT3 COG3 FAM171A2 LSS U2AF1 CDK2 EPB41L2 CCAR1 PRMT1 KIF5B MANEAL PROCR CMTM6 VPS35 NOP56 REEP6 AIMP1 AHSA1 VTN NOB1 HSD17B4 HNRNPDL MBOAT7 PHB1 ARL8B NUP50 AASS ANLN SLC25A12 SRRT AP1M1 DDX39A AMIGO2 SF3B3 POMK APEX1 DYNC1I2 PSMC1 SYNCRIP PRKAR1A FLAD1 TMED10 UTRN RABAC1 PFN2 ARL13B SHISA2 FLOT2 NUP205 ZDHHC6 CIB1 TRAM1 EFR3A UBA3 POLR2B PARN ATG7 NT5DC2 SLC5A3 CXADR IPO9 ZBTB11 COX5A API5 PAG1 KRT10 SLC25A13 DMRT1 ILF2 LMAN2 BANF1 ACAT1 TPBG RPS20 SRSF3 HS6ST2 LNPEP NRAS SCD IQGAP1 TMEM33 FAM241A FUS MDN1 MXRA7 TSPAN6 GCDH PGK1 IDH3A ERMN STT3A PPME1 WDR75 ATAD3A RAB14 EDC4 TMEM100 DDT MGST3 RHOT2 RAB1B DDX46 DHX40 PSMA6 MCM6 DNAAF5 ITGAV SLC17A5 USP39 RANGAP1 ANP32E LETM1 RRP12 MRPL21 ILKAP GTPBP1 NCAM1 SRSF11 KPNB1 NUP210 SEC61B SF3B2 EPHB4 DERL2 STBD1 SELENOI CCT3 ECH1 HP1BP3 NCR3LG1 LAMTOR1 KRT2 ATG9A FAM8A1 FAR1 NCEH1 ATP13A3 TARBP1 ANXA7 RPL14 ATG2A CPS1 PDHB ESYT2 CDK1 SEPHS1 AP2B1 H1-2 HADHB NPC1 SEC61G STAM ZFP91 GOT2 TKTL1 G3BP1 KGD4 STK25 RNF138 PNKD RFX1 ATP9B BSDC1 SNRPB SACS PCMT1 MOV10 RPL28 UBE4A PPP6R1 STXBP2 DNAJC7 VDAC2 TBC1D10B TMEM50A RAB35 GALK1 TRIM28 ESYT1 GNAO1 PAPOLA RAD23B PRKACA DENND11 ALDH1L2 YIPF2 SLC4A7 U2SURP GNA13 TOMM70 PLA2G1B DIDO1 PPIB EIF3B FUBP3 AP3D1 HSPA9 HSDL1 GPS1 CCNA2 SNRPE NFXL1 C1QBP RAB1A ERBIN FKBP8 NANS KIFBP IPPK STX7 ANXA11 SPPL3 DLGAP4 CRB2 NLN NECTIN2 DDX42 DRG2 SPRY1 ACSL3 C3orf80 CSTF3 RPN1 EIF3C SRP9 PSEN1 SSPN BROX SMC4 CNIH4 STIP1 RAB10 AFDN PACC1 INTS3 GARS1 PLA2G4A PSMB5 PSMB1 SYT1 ISOC1 CANX VAPB ACTB RAB2B WASHC2C SRSF6 PEX3 SLC25A11 VPS26A ENO1 SLC36A1 COPS7B MYH9 TOM1 MAP4 EZR PRMT5 STX10 C6orf47 TUBA1B ATP11B ARHGAP17 NPDC1 RFC1 LRRC47 HECTD1 BLMH LBR TAMM41 MBLAC2 PTPN11 HNRNPM DDX6 SERPINA10 USP7 RBM34 NXN TIGAR PITPNB ADCY6 PPP2R5D CLIC4 PTCD3 PDHX SCARB2 LHFPL2 ANXA6 BCCIP ATP2B1 CLDND1 ST3GAL4 CCT5 XAB2 HBS1L DNM1L MSN TGFBR1 FEN1 RPS9 PRXL2A AP3B1 GPT SYMPK SRM CLNS1A NSDHL PTBP1 RHOQ TTYH3 POLD1 VKORC1L1 FER1L5 ARPC3 CBARP B4GALT3 SSR4 BMPR2 ZDHHC18 STOML2 ENO2 NCBP1 FH SLC25A3 CKAP5 MLEC ALG9 SLC1A3 NAA15 SFPQ CCNY GEMIN5 EIF4H PEX19 WDR48 SUPV3L1 HMOX2 EFTUD2 DNPH1 CLDN12 P3H1 ABCD3 EIF3K CNNM3 POLA1 RPL27A YWHAZ CBR1 SLC7A5 RPL13 RUVBL2 SRP68 UQCRC2 SRRM1 ANXA5 EIF3H CLASP2 SNAP23 ACADSB ACP2 EXOC4 BAX RPS14 USO1 OSTC MYO1E DNAJC5 GLIPR2 SLC38A1 POLR3A HNRNPUL1 SARM1 HNRNPF ADAM10 EPS15 CADM4 ATP6V1B2 SDHA CHIC2 TLN1 STX12 UBE2V2 HACL2 PRPF19 HEATR1 PLXNB2 PC FLNA PI4KA MCM4 RRN3 FADS2 GPI ACE WDR1 SLC39A6 GNL3 TNPO1 TNPO3 RPL36 DMAC1 SLC35B2 SRRD RAP2B HNRNPK ZDHHC14 CCDC51 LNPK ZDHHC5 PTPN1 LDHB RAC3 NAP1L4 FANCI CNST NCDN ACO1 PLSCR1 H1-4 NAA10 NEB LAGE3 GFM1 SPTBN1 RPS28 IL6ST CBX3 TMT1B ORC5 DNAJB1 UBA2 FXR2 SND1 TALDO1 CCT8 TRIR SPART ALDH4A1 ABHD16A CFAP20 FLNB ATL2 RRP1B PYGB SARS2 BORCS5 SUCLG2 ERGIC2 NDUFB9 HACD3 HNRNPU LSM5 DCPH1 PATL1 ROR2 POLE3 RPS15A SEPTIN7 CDKAL1 TAF10 RRBP1 COG5 TXLNA ITGA6 APOC3 PRAF2 RAD23A OSBPL11 CC2D1A RAB5B AK2 CNN3 EXOSC10 STRAP GPX8 EIF3A RPS8 NUCLEOLIN GOLT1B SNX2 EMC8 ULBP2 ECE1 MAT2B HDDC2 RTN1 NAA40 ARF5 PDCD6 BMPR1A WDR6 PARL MYBBP1A ATP5F1C HLA-G TBL2 PRPSAP2 NRP1 RPS26 KPNA1 MT-CO2 TRAPPC3 TXNRD1 ACTG1 BET1 EFR3B ABCF1 MOB1B RPL8 YWHAG ATP5PO MYH10 PSMC4 TUBA1C MOB4 TCP1 AHCY PTPN23 HMGCS1 RDH11 ACP1 SYT17 PGD CSNK1G3 MAGT1 PPM1B SLC7A2 MAGED2 CERS2 PLD1 FTSJ3 HYOU1 CHN2 FAM234A HADH EIF4G1 ATXN10 MAP2K4 ATP5MK INPP5A EEF1D LAPTM4B CUL1 DICER1 SRPK1 ATP2B4 ANKHD1 ADAM17 CMTM4 PPIA SLC9A6 AGPAT1 SPR HNRNPA1 LRP6 ACAT2 MCCC1 CNP SFXN4 EEF1B2 PVR DHX36 CAD SUPT6H HDGFL2 EPHX1 RPS11 DNAJC9 DBN1 PDHA1 CPNE3 PDLIM1 FLRT3 TMX4 ANXA2 AAR2 ETFDH EPS15L1 TMX2 GANAB EPHA7 HEXIM1 ARMC6 RDX OSBPL8 TMC6 LRRC59 ATP6V1A NDUFS2 ATP6V1C1 CLN6 JAM3 CSTF2T TNFSF9 RPL12 CNOT1 OAT MCM3 CS MSMO1 PLXNA3 HADHA CUL4A MTCH2 MAN1B1 KPNA2 SACM1L POLB IDI1 DPYSL2 SLC19A2 RPL11 ATP2A2 VARS1 SEPTIN6 PRORP PGRMC2 ERICH5 FZD5 GAPVD1 CCT7 ZC3H4 PPP5C TPR KLRG2 NSF NOP58 ADRM1 ANKRD28 EMC4 TOR1AIP2 GET3 SCARF2 UNC50 NCLN PRPF6 GLRX3 SKIC3 IDH3B CLGN ASPM CMTM7 ACO2 ADCY9 MYL12B FADS1 SPCS2 NEDD4L RHBDD2 TMEM43 PDE12 AGL BABAM2 PTRH2 TP53I11 ELAC2 ITM2B TSPAN15 AK6 HNRNPL KHDRBS1 G6PD CLPTM1 ATP2B2 POLD2 PRKAA1 EIF3D AIMP2 ADGRL3 YARS2 GCAT PPP3CA IQGAP3 RAP1A PLAA JPT2 TMEM106C LARP4 NUP107 RUFY1 IARS1 NUP93 TOMM7 MTDH ATP6V0C SLC27A4 RAB9A ATG3 CHCHD3 STOML1 FDPS SPG21 SERINC1 CKM MTA2 SF3B6 OCIAD1 HDHD5 RAB3GAP2 MICOS13 RPS16 NONO SYT2 RPS29 PPP2CB SMC3 CFL1 COQ3 TIMM17B GSS BPNT1 MZT2B IMPDH2 NT5DC1 FAM219A CD81 CHD4 XPO5 NCSTN EBAG9 PGAP6 ZDHHC20 PLEKHA5 STT3B TMED9 TMEM63B SAAL1 GRWD1 POLR2A TRAF2 HCFC1 PSMC5 EMC1 CHID1 AARS2 EFCAB14 OR4X1 CTNNB1 SLC29A2 TMEM205 RPL38 SLC35F2 SUCLA2 NRSN2 SKP1 EIF2A LAPTM4A PCBP2 ABHD17C MT-ND5 MMP24OS PUF60 EIF1B TSPAN3 CCDC93 NRDE2 HSPA6 EIF6 SARS1 TOMM22 LDHA C1orf146 SPAG1 RAB9B ACSL4 URB2 RYR3 SSBP1 POR HSPA1B ACSF3 RDH14 GIGYF2 SLC16A1 ROBO1 CLIC1 DDX54 SEPTIN9 IDH2 PRDX2 COMMD9 TOR1AIP1 DLST NUP62 COPS4 DLG1 OGT NPLOC4 SYAP1 PIANP LARS2 USP19 STAG2 KIF21A LARS1 NIT2 PKN2 DFFA SMIM13 RPL21 PLS3 RACK1 PAFAH1B2 OGA TIMM29 GNAQ ECSIT ORAI1 EEF1G APOOL MTAP CTXN1 PSMA3 UQCRC1 CPSF1 THNSL1 RPL4 PSAT1 SCAMP3 FARSA TSFM GCLM ARL15 PHGDH JUP GSTK1 CAPNS1 SRP72 RAB3GAP1 TBC1D15 CORO1B TSPAN7 TUBB SPNS1 PODXL2 GPRIN1 NDRG1 CCT6A CAMLG HSP90AB1 TMEM219 GSK3A GLRX5 CCNB1IP1 COXFA4 CKB NME2 PSMD11 AKAP12 PARP1 NAT14 DNAJC2 TIMM44 MRPS9 NAT10 HNRNPD DYM RAD50 PCDH7 ADIPOR1 NARS1 SLC38A2 CYRIB ZDHHC4 CUL3 KDM1A CHCHD6 RPL13A MAPRE2 GSR IFITM2 PSMD1 STOM CPNE1 YARS1 TMEM184C PSMC6 PCNA ATP12A CFL2 SLC3A2 SHMT2 ACAA2 PDS5A SLC44A1 GGCX C5orf15 AAAS CSRP2 UBAC2 MARCHF8 CDC42 RANBP2 DPP3 RRAS2 GNAI2 SNRNP200 PELP1 STARD3NL TMEM59 AARS1 RPS12 LARP4B RTN3 SLC30A6 COPS3 TXN VAMP2 TECR DDX19B BCAP31 DOCK7 MCAM CD99L2 PACSIN2 MAN1A1 B4GAT1 WDR82 TMEM256 UBA1 PSMA5 HIGD1A ADSL FLII NUDT21 MYO1A CDCA3 LGMN MREG PSMA7 RPL5 UGCG HIBADH TMEM50B UBE2M RPS5 M6PR CPD HLA-A ELOVL1 FAM162A RRP1 RALB BAG6 IKBKG ZC3H15 CYB5D2 VPS18 SCAMP2 TPD52L2 SDCCAG8 FZD3 MSH2 RBM4 TMEM192 VAMP7 SLC30A5 FLOT1 SPTAN1 EGLN1 CARM1 FLVCR1 SCAP ABHD12 EIF4A1 PSMD13 OTUB1 SF3A3 SRP54 CDC50A RAB8A CYCS PSME3 PSMD12 SRC CD276 DNAJA1 ATP6V0A1 KIF11 PYCR2 ADSS2 RPS3A POLR1A U2AF2 XRN2 NEU3 HCCS PLPP6 GLUD1 MAGED1 DLAT MCCC2 TMEM165 DDX17 SLC2A6 TCTN3 SEC23A NSUN5 TXNDC12 HSPD1 DNAJC11 PSMB4 COPG2 ALB PRKACB MTREX LEMD3 BBS12 LAMTOR2 RCC2 RETREG3 DDX3X APMAP HLA-B DAP3 ST13 SRPRB UBA52 DPY19L3 PODXL NTMT1 SAYSD1 GMPS OLA1 ST3GAL2 VDAC1 CDK13 SEPTIN11 TBC1D9B BUB1 USP9X RAB2A LPGAT1 TPP2 PUM1 SFT2D1 RPL7 RPL15 TMEM98 SOD2 HBE1 SLC26A6 CEMIP2 HDHD2 SFT2D2 RPL6 RRM1 RABGEF1 DDX5 SAXO5 PTK7 SNRPF NASP DNM2 PPIL1 RAB5IF SPAG9 FBL HSP90AA1 CPSF7 TAF4 GDI2 HSPA5 PA2G4 NAXE YWHAB HSPA4L MRPL15 RPL37A COPB2 EEF2 THOC2 RNH1 STK24 EIF3L AP1S1 XPOT SLC25A6 LRRC1 PRKAR2A RER1 TRMT112 SQLE RAPH1 RPL18A ATP2C1 MTPN PREB NHERF1 TMEM209 MAVS DCAF7 RBBP5 COPG1 ERGIC3 RPL17 RAB11A ADCY3 ABHD17B CANT1 ACTA1 SLC25A5 THOP1 ATG4B HNRNPH1 PRKDC USP24 AMFR RSL1D1 EIF3E PGAM1 MYL6 SEC24B YWHAE GLMN ARL6IP6 GORASP2 POMGNT1 RNPEP TMEM179B SEC16A MCM5 SLC6A8 AGTRAP CD63 RPS17 ARF6 MDH2 ATL3 FARSB USP33 BSG STAT3 HEATR5B TMPO PIP4P1 ERP29 ALDH2 DHX9 ALDH3A2 RBM39 MYO1C RPL7A CSDE1 LMBRD1 SAMM50 MRPS30 RPS3 DHX16 CD2AP SKIC2 COASY CCDC187 RRP8 POLR1G RPS10 GSTO1 KARS1 TMF1 FAM219B EIF2B4 GNA11 KPNA3 NCAPD2 ESD POLR1F ERO1A TMEM259 MATR3 CKAP4 ARCN1 NME3 EMD FYN EPHA4 ACOT1 TBCD HNRNPA3 PARK7 PIGN CAPZB H2AC20 NDRG3 ALKBH5 GAA RPP14 PSMD8 NAP1L1 NEDD1 GYS1 YWHAQ CYC1 ALG1 EHBP1 RAB7A EBP FAM114A2 HSD17B12 ACADM ALG14 RRAS UBA6 ZDHHC8 FSCN1 ATP1B3 CYB561D2 ZDHHC3 EIF3G GOT1 KRTCAP2 HINT2 TUBB2B MARCKSL1 SPRYD7 SNAP29 ACTN2 PGLS SERPINH1 GPRC5B ZMYM4 CLPP GJB2 RANBP3 LSM12 ARF4 ACTBL2 PRDX4 VAMP1 SLC35A4 DGKE HMOX1 HLA-C FKRP SLC9A7 CTPS1 SORD CTDSP1 RPL10A ENDOD1 ATP5MF C9orf40 ECHS1 SLC20A1 DHX29 PGAM5 SLC5A6 ZDHHC17 ACBD3 ABCA7 ABCC4 MDH1 SLC2A1 CLPTM1L ATP6V1G2 DCTPP1 CAND1 RAC1 NSUN2 P4HB FAM171B MAP2K2 PRDX6 SLC25A4 RPS6 MCM2 ZMPSTE24 PLIN3 EIF5A PSMB3 PTGFRN DCBLD2 PRMT3 ARFGAP1 MCAT DSC2 AP1AR GRK6 TUBB3 TBC1D4 TRPM1 FBXW2 TRIM3 CSK SSB SEC13 PIP4K2C ZFR BID IDE SERBP1 CLCN7 PFN1 RFT1 DDB1 ATP1B2 RPS21 PHPT1 FAM177A1 UBR5 ACACA FAM120A DSG2 HNRNPH2 RPS25 NDUFV2 HDLBP RPS4X CNDP2 COPZ1 KIAA2013 XPO1 VCPIP1 ATP5F1A RAB39A SYPL1 PWP2 ERLIN2 VPS16 B4GALT1 GLG1 TMEM87A VANGL2 MYADM MRPL44 LAP3 VCL GBA1 TIMM23 RCC1 GSTP1 TIMM17A OGDH VAMP4 SGCB BET1L C8orf33 MED29 PFKM PPP1R8 TAPT1 TXNL1 CAPRIN1 GTF3C1 IARS2 DUSP9 VBP1 SUMO4 TTLL12 TUFM COPS5 VTA1 CSTB RO60 POLD3 COX7A2L FKBP1A GFPT1 PKM CCT4 MAPK1IP1L IL10RB SMC1A NDUFAF4 EIF2S2 ZC3HAV1 CDC42SE2 LYN GOLIM4 SCRIB CUTA RBBP7 MPST DCUN1D4 RPL22 SLC41A2 LMF2 MAP6D1 ALDH5A1 TNFRSF10B SORT1 GPRC5C SMARCAD1 PALM3 RPS27L POM121C CTDNEP1 MTCH1 RPLP0 FTL FBXO17 GPR161 FDFT1 ERCC6L PEPD CERS1 DARS1 S1PR5 PDK3 RAB13
Column: elife-106975-supp3.xlsx-Proteins-Gene_Symbol

Paper: PMC12851578 (part 1 of 2)
